Gene lists read by software from the paper's tables and supplementary files (Rummagene). Names were converted to human gene symbols, whatever the organism studied; row order is not kept.

Genes (77): AARS2 ACIN1 ACOX1 AKR1A1 ARL3 ASAH1 ATIC AURKB BRD4 C5orf22 CIZ1 CKAP5 COG5 CPPED1 CTC1 DDRGK1 DNAJC10 DPP3 EEF2 ELP2 ERI1 ESPL1 GART GBE1 GCAT GGA2 GIMAP6 GRK2 HAUS3 HDLBP HEATR1 HK1 IGF2R JPT1 JPT2 KDM3B KIF5B LRPPRC MAPK14 MRPL10 MRPL30 NBEA NUTF2 OGT PA2G4 PAF1 PDCD6IP PDLIM5 PFAS PRKCSH PRUNE1 PUS3 RAD18 RBBP4 RPS3 RRP9 RUVBL2 SASH3 SAXO6 SCFD1 SLC1A5 SLK SMARCC2 SMCHD1 SPTBN1 SRP54 SYNE2 TBC1D24 TRAPPC8 TSC1 TTC4 UQCRC2 VPS33B WASHC2A WASHC4 WNK1 ZC3H13
Column: 12920_2020_683_MOESM3_ESM.xls-Supplementary_Table_S3-PAF1
Caption: pathogens may be recognized by tumor reactive T cells. Among the 655 candidate neoantigens, **3**  Additional file 3. Results of the sequence similarity of candidate neoantigens and cross-reactive microbial peptides

Genes (394): AAGAB AARS2 ACIN1 ACOX1 ADAR ADPGK AGO2 AIMP1 AIP AKR1A1 AKR7A2 ALDOA ANKRD11 ANP32B ANXA11 AP1B1 APEX1 ARHGEF1 ARHGEF2 ARL3 ASAH1 ASCC2 ASCC3 ASF1B ASNS ATF7IP ATG4B ATIC ATP1B3 ATP6V0A1 ATXN3 AURKB BID BLVRA BRCA1 BRD4 C5orf22 C9orf78 CALR CAMKK2 CAND1 CAP1 CAPG CASP3 CBR4 CCDC124 CCDC138 CCT3 CCT7 CDC42 CDCA2 CEBPZ CERS2 CHCHD3 CHCHD6 CHD4 CHST12 CIZ1 CKAP2L CKAP5 CNOT3 COG5 COMT COPS3 COPS7B COPZ1 CPAP CPPED1 CRKL CSNK1A1L CSNK2A1 CSNK2A3 CTC1 CTCF CTNNBL1 CTSA CUX1 CYBA DBN1 DDB1 DDRGK1 DDX11 DDX27 DDX31 DDX46 DFFA DIDO1 DLAT DNAJC10 DNTT DNTTIP2 DOHH DPP3 DTL DYNC1H1 ECH1 ECHS1 EEF2 EIF2A EIF3A EIF3B EIF5AL1 ELP2 ENO2 ERAP1 ERCC2 ERI1 ESPL1 ETHE1 EVL EXOSC5 FAM114A2 FANCI FASN FDXR FLNA FMC1 FMNL1 FYCO1 GAA GAPVD1 GART GBE1 GBP1 GCAT GEMIN4 GFM1 GGA1 GGA2 GID8 GIMAP6 GLRX3 GLUD2 GM2A GMDS GMPPB GNL3 GOLGA3 GPS1 GRK2 GSTZ1 GTF2E2 GTF3C1 HADHA HAUS3 HCFC1 HDGF HDLBP HEATR1 HECTD1 HELZ HEXA HGS HIBCH HK1 HK2 HSD17B4 HTT IBA57 IFI16 IFITM1 IFT122 IGF2R IGHMBP2 IPO4 IQGAP2 ITGA4 ITPR3 JPT1 JPT2 KDM3B KHDRBS1 KIF2C KIF4B KIF5B KMT2D KNL1 LAT LBR LIG4 LONP1 LRPPRC LRRC14 LSG1 LSS LYAR LYRM4 LZIC MAP1S MAP4 MAPK14 MAPKBP1 MARCKSL1 MCM4 MCM7 MCMBP MDN1 MEAK7 MED12 MED17 MEPCE METTL2A MFHAS1 MMUT MROH1 MRPL10 MRPL30 MRPS27 MTHFD1 MTHFSD MUS81 MYBBP1A MYH9 MYO1G NAA11 NACA2 NAPA NAT10 NBEA NCAPD2 NCBP2 NEDD4 NSMCE1 NUBP1 NUF2 NUMA1 NUP214 NUP85 NUP88 NUTF2 OGDH OGFR OGT PA2G4 PABPC3 PAF1 PAK2 PARP10 PARP14 PARVG PCF11 PCNT PDCD6IP PDHA1 PDLIM1 PDLIM5 PELO PFAS PGK2 PHIP PI16 PIH1D1 PITRM1 PLCG1 PLIN3 PML PNO1 PNPLA6 PNPT1 POLR1A PPFIBP1 PRC1 PRDX6 PRKCSH PRKDC PRMT1 PRMT2IP PRRC2C PRUNE1 PSMB2 PSMB4 PSMD13 PSMD2 PSMD4 PSMD9 PSME4 PTPRS PUS3 RAB6C RABEPK RAD18 RBBP4 RBM19 RBMXL1 RIOX2 RNASEL RNF213 RNF214 RPGRIP1L RPL23 RPL23A RPS2 RPS3 RRP9 RUVBL2 SAMD9 SAMM50 SASH3 SAXO6 SCFD1 SCN3A SEC23A SERPINB8 SETD2 SF3A1 SF3B1 SFXN2 SGO2 SHCBP1 SLC1A5 SLC25A10 SLC52A2 SLK SLX9 SMAD3 SMARCAD1 SMARCC2 SMC6 SMCHD1 SMG6 SNRNP200 SORBS3 SPAG7 SPEN SPN SPOUT1 SPTAN1 SPTBN1 SREBF2 SRP14 SRP54 STING1 STX5 SUCLA2 SUN2 SUPT5H SUPT6H SYMPK SYNE2 TAF1B TAF1L TASOR2 TBC1D10C TBC1D24 TBC1D4 TBCB TBCK TCF25 TFRC THRAP3 TIMELESS TOR1AIP1 TPCN2 TPT1 TRAF3IP3 TRAP1 TRAPPC8 TRIM25 TRIM33 TRMT10A TRPT1 TSC1 TTC4 TTI2 TUBA1A UBASH3B UBR4 UBXN8 UNC45A UQCRC2 UQCRHL USP24 USP47 UTP20 VAT1 VIM VPS33B VPS51 WASHC2A WASHC4 WDR1 WDR36 WDR55 WDR62 WNK1 XAB2 XPC XPO5 YTHDC2 ZAP70 ZC3H13 ZFYVE16 ZNF830 ZZEF1
Column: 12920_2020_683_MOESM2_ESM.xls-Supplementary_Table_S2-Gene
Caption: total of 487 mutant peptides (7-43AA) mapping to 473 missense SNV sites (Additional file **2**)  Additional file 2. List of mutant peptides identified from MaxQuant at protein level

Paper: PMC7118832
